Paper: PMC5384088
Gene lists read by software from the paper's tables and supplementary files (Rummagene). Names were converted to human gene symbols, whatever the organism studied; row order is not kept.

Column: srep07132.nxml--Gene
Caption: regions with the frequency <1% in exome data from 575 “in house” Japanese controls (**Table 1**)  Homozygous SNVs detected in the probandSPAG17SH3D19DDHD2ZNF169ZNF462FAM222AGIT2NAA25
Genes (8): DDHD2, FAM222A, ZNF169, SH3D19, GIT2, SPAG17, NAA25, ZNF462
